Source: Rummagene, which extracts columns of genes from supplementary tables. Genes are given as human symbols even where the study used another organism, and not in the table's order.

Genes (53): ABCG1, ADM2, AKAP3, ANKRD34A, ANKRD37, ARRDC3, ARRDC4, ASNS, BHLHE40, C2, CAPN5, CCNG2, CD7, CHAC1, CHST3, CREBRF, CYP1A1, DDIT3, DDIT4, DNAJB9, EGR2, FAM167A, FBXO32, FITM1, FLRT3, G0S2, GDF15, IFITM10, ISL2, KLHL24, LDLR, LURAP1L, NAV3, NGFR, NTN5, PDK4, SAXO4, SEMA6C, SERPINF1, SLC16A11, SLC16A14, SLC16A9, SLC43A2, SLC6A12, SLC6A9, SOCS1, SPC24, TCP11L2, TSC22D3, TXNIP, ULBP1, YPEL1, ZNF763
Column: NIHMS1920471-supplement-4.xlsx-Sheet1-Supplementary_Table_3_Significantly_differentially_expressed_genes_between_indole_and_DMSO-treated_HCT-8_cells
Caption: 57 upregulated genes (including AhR target gene CYP1A1) and 11 downregulated genes (Figure 4A, **Table S3**)

Paper: PMC10530208
